Paper: PMC13506332 (part 3 of 4)
Source: Rummagene, which extracts columns of genes from supplementary tables. Genes are given as human symbols even where the study used another organism, and not in the table's order.

Column: 41590_2026_2596_MOESM8_ESM.xlsx-Supplementary_Table_5b-Unnamed_2
Genes (1571): PTTG1IP, UGCG, MTMR11, SIVA1, HELZ, ZBTB7A, THEMIS2, C1QB, ARL6IP5, IKZF1, AHR, PDCD1, ABCA6, ATP5IF1, POLR1D, AFF4, STK38, ATP5MC1, KIR2DL3, GBP5, EIF3M, HSPD1, GRK6, CYTIP, PERP, FXYD5, ADGRG1, ADISSP, TMEM176A, EIF3E, PFKFB3, CARD16, DPYSL2, SYNRG, KIR3DL2, NFE2, SOD1, DIP2B, NCF1, TMSB10, SLC4A10, SELL, LIME1, HBEGF, SLC3A2, KLRF1, LYAR, PLEK, PBXIP1, SH2D1A, GRAMD1A, SLC25A25, CD19, UBA52, SGK1, NR3C1, IL7R, TRPV2, GPBP1, HNRNPA1, JAK1, PRKACB, CKLF, ECE1, LTA, TSC22D3, CD300A, DOCK5, KDM6B, APOC2, ATP5F1E, FKBP15, VAMP5, PIK3CD, EMP1, MANF, MALT1, CYFIP2, DUSP1, TTC39C, S100A10, GZMK, PRNP, CLEC7A, GNG10, BCL2A1, DUS1L, FN1, CRIP2, KCNMA1, ASAP1, PPP1CA, SDF2L1, AKAP9, FKBP5, MS4A7, DAD1, LFNG, HLA-DMB, PEBP1, IFNG, OTUD1, CXXC5, ZFP36, HPS1, TOMM7, ANXA1, RASGRP1, UQCR10, LILRA5, FAM117A, CYLD, AIF1, UBL5, IFIT1, G3BP2, H2AX, IL12RB2, BMP2K, MBP, MYO1F, WSB1, MACF1, MED14, DOCK10, NIN, CCL3, TLE3, HLF, RAP2B, ITGAM, MEF2A, PTTG1, LPAR6, IL23R, RAB11FIP1, LDHB, SNRPE, SNX10, SPRY2, GCHFR, EIF5A, HACD4, NINJ1, ETV6, TSTD1, PHF20, SRRM2, FAM177A1, CD109, PLSCR1, CDV3, PDLIM7, CMC1, PECAM1, TMA7, TARS3, IFITM2, IGFLR1, TUBA1A, CD3E, LYPD2, NR4A1, HBP1, PTPN2, IL2RB, CCR4, OXNAD1, RAP2A, C12orf57, CD24, CD207, DIP2A, ANTXR2, MMP19, HSH2D, TPM3, PARD6G, SPOCK2, CFH, FAM162A, FAM241A, SLC25A24, DAPP1, IDH2, CFLAR, RHOF, IL9R, INSIG1, XCL1, CEBPA, CLEC10A, ORAI1, GADD45B, ACTN4, BEST1, NAMPT, AFF3, SEMA4D, STK17B, SMIM3, CLK1, NFE2L3, PNP, VAMP8, BSG, SNTB2, AKAP13, IL2RG, ATF3, SERF2, DNPH1, PPP1R15A, ASXL2, PTGER3, HNRNPDL, RAB13, VMP1, EEF1D, EEF1A1, BCAP31, RGPD2, REEP5, ICAM2, CEP78, PRXL2C, CST7, NDUFA2, GLS, HNRNPL, S1PR1, CCL2, ADAP2, ANXA2R, ITGA1, CD300E, EGR1, EMB, COTL1, ZRANB2, HECA, LDLRAD4, LYST, SOCS3, TSPYL2, SLC38A2, FXYD2, JUNB, MYO1G, SPTBN1, CDC42SE1, TNFSF10, CD99, UQCR11, DAPK2, RAB20, PLAUR, CALM3, TNFRSF13B, CLNK, PSME1, NPC2, COX4I1, SYAP1, BST2, RASA3, UTRN, FPR2, ALOX5AP, CCNI, LDHA, NOTCH2NLB, ROCK1, CNOT6L, PABPC4, JUN, SEC14L1, CD69, CHD7, CTNNB1, SCART1, DDX3Y, CD7, SGMS2, SULF2, THBD, XCL2, NLRP3, PRKAR2B, SPON2, LGMN, PBX4, EVL, FKBP11, MYOM2, SOCS1, GNLY, PIM1, TXLNG, ARHGEF3, GZMH, GIMAP7, MAL, ZNRF1, KLRC4, MYC, PDE4D, SARAF, CRIP1, ERI1, RILPL2, NELL2, HLA-DRB5, ENHO, PDLIM1, GDI2, CRYBG1, NICOL1, CTBS, PSMB10, GIMAP4, B4GALT1, KLF9, TMEM258, THBS1, ACADVL, CKS2, CLEC4E, NQO2, JAML, RAMP1, OSM, CTSW, ANXA11, FOXN2, MICOS10, TEX2, BRK1, HM13, SAMD3, ELL2, CD58, SLC7A5, CD96, PXN, CTSD, S100A9, BHLHE40, ACP5, GPR137B, IFI16, DTHD1, ITGAE, GOLIM4, CCPG1, PLEC, PRR5, NOSIP, SEC61B, GFI1, AREG, KLF2, AQP1, PKP2, NCOA3, ASGR1, RAC2, SLF1, AKIRIN2, STOM, PITPNC1, PPP1R16B, CAPG, SNRPD2, S100A11, CAPNS1, PCED1B, PHTF2, ECH1, SULT1A1, GLCCI1, ICAM1, VASP, MZT2A, CD47, CANX, PRKAR1A, CCL3L3, GYPC, LY9, ALDH2, JPT1, RAC1, NIBAN1, PHACTR2, RBMS1, S100A13, PTPRE, GGNBP2, APH1A, TCF7, RORA, NUTF2, ADAM15, CA5B, CCNL1, KLRC1, PDE3B, PRDX5, ERN1, PGD, IQGAP1, CXCR6, ATP5MG, CRIM1, CEBPB, PPP1R18, TMEM167A, GPAT3, MYOF, S100B, KDM6A, EHMT1, ZFAND5, VPS37B, ERGIC1, HNRNPA0, LIMS1, PPP1R2C, PCID2, LTBP4, PLAAT3, ZFYVE28, ZFP36L2, PTPN11, FGL2, TIMP1, FDX1, TMEM176B, DDX17, SRGAP2B, SERTAD1, VSIG4, NR4A2, RB1, PAPSS2, HSP90AB1, HGSNAT, CD177, PLIN2, GMFG, NAPRT, CPD, PPIA, PRMT9, PTMS, TGFB1, FCRL6, MYLIP, CD320, RABGAP1L, ATP5F1B, CD1C, H4C3, IL10RA, COLEC12, LBR, CD79A, ZFX, SLC40A1, ICAM3, IFNGR2, NAGK, HLA-DQA2, GBP1, SERPINB1, NABP1, DYNLT1, TMED10, PIM2, SLC31A1, CORO1C, CD9, NUDT16, ZNF683, SAP30, RNF149, NEIL1, METRNL, CYP1B1, UQCRH, CYFIP1, CAB39, TGIF1, LILRB2, BEX3, IER3, HSPE1, USP24, TC2N, IDS, RAB27A, UHRF2, BLK, UPP1, INTS6, FCER1G, TUBA1C, HIP1R, SRSF2, HMGN1, TRAPPC5, UBE2Q2, HSD17B12, VOPP1, HTRA1, TP53INP1, CXorf38, AP3M2, BLMH, CADM1, PLD3, SET, TCL1A, HCK, FTL, SH3YL1, H1-10, NCR1, KRT86, LYN, NFKB1, ITGB2, LMNA, KLRB1, LIPA, FCGR3A, NIPAL3, SRGAP2, ATP1A1, PPP1R2, IFI30, FOXO3, CD74, ZFP36L1, HLA-DPB1, RGCC, HLA-DQB2, SYTL2, CREG1, CCR6, CELF2, SRGN, MIF, ESAM, CD151, PPIB, CD3G, UBALD2, RUNX3, YWHAQ, AZIN1, ITGB7, ERAP2, STRAP, OGA, CD8A, IL18RAP, VSTM2L, SSBP4, IVNS1ABP, CLEC2D, DNMT1, MAP3K13, TECR, KIR2DL4, CCR7, CXCR4, TGFBR1, MYBL1, IFI6, ITM2C, VAT1, EIF4E3, DGKK, P2RY10, SLC35E3, OFD1, IRAK3, EPB41, HLA-DRB1, ZNF831, EGR2, ZNF706, CD48, CCL22, RNF145, RSL1D1, CD83, ANXA6, CYTH4, REX1BD, DUSP2, MAZ, C9orf78, NUDT7, RDH10, PRKX, CEBPD, CD160, GOSR1, H2AC6, A2M, RALA, BZW1, PARP8, ZP3, FLT3LG, YBX1, PMP22, CCDC85B, ACSL3, FOXP1, ETS2, MDM2, GPR171, ZMYM2, WDR18, OPN3, ADAM28, TRAF3IP3, JUP, IMPDH1, C1orf54, SERPINA1, TMEM14C, SEC61G, HCST, ARHGEF10L, MGAT4A, FCGRT, IRF8, FCRL3, UVRAG, SNX22, HPGD, SOX4, YPEL3, RIPOR2, STING1, UBE2R2, UBE2L6, P4HB, GAS6, PRPF8, EIF4B, HINT1, HLA-DRA, PLAC8, CDKN1A, MAEA, CCR1, EMP3, PTGS2, ALOX5, BACC1, ATP5MC2, CDK14, BTN3A2, SCML4, RHOB, ARPC4, STK26, MYDGF, LGALS1, MCOLN2, NCOR2, ARHGAP25, STAB1, BCL11B, SUB1, CLEC4A, FTH1, RSRC2, SUCNR1, ARHGEF1, H2AJ, UTY, SIRAL1, SMCHD1, ADORA2B, ISG20, RUNX2, CD163, ARID1B, ZYX, CDK17, ITM2B, UGP2, CCDC141, PDLIM5, TAGLN2, MX1, CDA, NFKBIZ, SH2D2A, ELF1, LBH, GCA, RETREG1, UBE2F, ANPEP, CASP8, IL6R, RAPGEF6, MCL1, IRF1, RHOC, IL6ST, TNFRSF1A, TNFSF13, ABL2, SERPINF1, RASA1, KDM5D, KLF4, ZSWIM6, JMJD1C, KDM5C, CIITA, PLD4, NHERF1, TNFSF9, PTPN7, FCGR2A, MED10, GAPT, CISH, BID, EZR, LY6E, CSF1, H1-2, SLC1A3, PTP4A2, HEATR5B, ASCL2, ARL14EP, MARCKSL1, LGALS9, NLGN4Y, ALG13, EVI2B, PHB2, CTSC, CTSH, EED, UBE2S, LAT2, BTF3, RUNX1, SSR2, SSH2, SEC62, USP9X, PTPRO, SLA, SH3BP5, ATF4, VAV3, S100A4, SPTSSB, CSTA, NAPA, RGS14, NFKBID, TBX21, AQP3, ODF2L, ATM, KLRK1, SAMSN1, TESPA1, MGAT5, GLUL, CSF3R, SLC43A2, RALGDS, POLR2L, TXN, ABHD17A, GLIPR1, LTK, CCND3, NOTCH2, LAMTOR4, CALHM6, CDKN1B, SERP1, MPG, IL5RA, LDLR, CMTM7, PLAAT4, RASGRP2, ANKRD10, PSME2, SRGAP3, ATP6V1B2, CDC37, KRT10, SH2D3C, DSE, FBXW5, PRDM1, CDK13, ZBTB16, FYN, TUBB, ETV1, CYBA, PILRA, HNRNPLL, TSPO, NDRG2, KIR3DL1, ABLIM1, SH3BGRL3, LTC4S, ABCA1, SIRPG, DNASE1L3, CCL4L2, COPS9, PCBP2, NDUFS6, FMNL1, SMDT1, RLF, CDKN2D, FDFT1, MPHOSPH6, SIT1, APOE, OGFRL1, COXFA4L3, LONRF1, CAPZA1, BATF, ADGRE5, LSP1, SMC1A, ASPH, TNF, TNFRSF4, KLF3, KLRC3, H1-4, EIF1AY, DYNLL1, TENT5C, BPTF, RNASET2, PDIA6, SLC35D2, MYCL, PLCG2, COX7C, CD81, SLC25A19, ACTG1, ATF7IP, CALM1, IKZF3, IFI27L2, ZFY, RTN3, ACTR3, ITGB1, HLA-B, PREX1, NR1D1, CORO1A, CASP1, LCP2, IPCEF1, ADRB2, CXCL3, LRP10, CHD2, SH3BGRL, CD247, CXCR3, STIM2, S100A8, ESYT2, NBPF26, MAF, PTGER2, CALCOCO2, SERPINB9, LGALS3, MYO1E, HOOK2, FKBP1A, SLC4A7, CLIC1, SLA2, PRKCB, ITK, DOK3, RNF144B, TUBA4A, PRF1, ARPC1B, FASLG, APOBEC3H, IL1R2, ATP5MJ, IL2, BLNK, BTG1, GSAP, FCGR2B, GPCPD1, METTL9, GALC, FLOT1, RNF115, MZT2B, PTPRCAP, CXCL8, FUOM, NEDD8, SAMD9L, CDK2AP2, EIF1AX, LAP3, SEPTIN11, GNAI2, NCK2, CCDC50, CD93, YPEL5, GADD45G, KBTBD2, KLRG1, SPINK2, LITAF, NCOA7, ZNF282, CRBN, TLE1, TCEA3, SCAMP2, SPTLC2, TNS3, FOSB, MYL6, P2RY8, CPM, CD63, C14orf119, FBXL5, CA10, IER2, TYROBP, SEPTIN6, RELB, OLR1, UQCRB, SLC38A1, RBM3, FLNA, STARD7, SPTAN1, TRAT1, DENND4C, SLCO2B1, COX7B, ATF7IP2, TYMP, LAIR1, SDS, KLF6, RNF19A, IRF2, COMMD6, RNF125, CDC42EP3, ANKRD55, ODC1, PUDP, EIF2AK4, VCAN, CD59, MDH2, TLR2, ITGAD, MKNK2, PIK3R1, PID1, EOMES, PNRC1, LRRFIP2, PTPN6, MT2A, PKM, BCL3, RESF1, ATP6V0E2, ID3, BIN2, CAMK1D, ADAM17, NCR3, TPP1, EEF2, LYZ, AGPAT4, TXNDC11, TAMALIN, IGFBP7, FRMD4B, TBXAS1, GPR15, CLSTN3, MXI1, GATA3, ABRACL, RNF126, MAD2L2, CHKA, HOPX, DPP4, NDUFS5, TXK, PTPN22, PELI1, RNF213, CD38, LPIN2, OASL, MYH9, GSTP1, UBASH3B, PLBD1, MARCHF6, TNFSF8, CYP51A1, FYB1, TIPARP, ARHGAP24, LIMD2, TRERF1, SLC7A7, TNFRSF18, SMCO4, NPM1, MYO7A, WASHC4, NOTCH4, H3-3B, TAGAP, SIRAL2, XBP1, PAG1, CTSA, IRS2, HLA-F, MPC2, SMAP2, DDX3X, NACA, STK4, CTSL, CHSY1, CDC14A, MYADM, CFL1, TUBB4B, VIM, ATP5MK, CTLA4, UACA, KLF13, TCF7L2, OTULINL, TMIGD2, MATK, SH3BP1, TES, NAAA, CD36, EEF1G, CLPP, B3GNT5, IL4I1, AKR1C3, RCSD1, LEF1, CD2, ZRSR2, S100A6, MBNL1, DOK2, ITGA4, STAT1, GNAS, WDR1, ADI1, DSTN, PFN1, AP1S2, SRSF7, LYSMD2, CH25H, SYK, MAML2, RAP1B, ELK3, SOCS2, EEF1B2, MITF, CD8B, ADAM8, HMGB2, DDX24, CD101, SIRPB1, HOXB2, PSMB1, KRT81, C1orf162, HIC2, USP15, CREM, XAF1, ST6GAL1, SAT1, HLA-DQA1, FAM13A, LASP1, SLC1A5, TRMT112, PFDN5, C3AR1, TNFAIP3, SNX29, RAB9A, CDC42, PTGDS, SELPLG, MRPS6, MDFIC, FCRL5, RALGPS2, C1QC, IL21R, SH2D1B, GSPT1, SDCBP, LAPTM5, TMTC1, HIF1A, GGA1, BIN1, SLC31A2, CD1A, COX7A2, RBPJ, EML4, PRELID1, CD1E, C1QBP, TUFM, DBN1, NAP1L4, LAIR2, AQP9, EIF1, SORL1, RHOA, LAX1, ZC3HAV1, PHACTR1, TMF1, TNIP1, PTPN12, PTGER4, DIAPH1, ATP6V1G1, CXCL16, MZB1, JUND, EIF3B, GPR65, PTPN1, CNN2, WIPF1, PRDX1, SMAD7, PLEKHO2, EIF2S3, SLAMF7, GPATCH11, APOBEC3A, COX6C, MS4A4A, APRT, CD55, TP53BP2, GNG4, APOBEC3C, GABARAPL1, CASS4, ARID5B, H1-3, CLEC2B, CLU, IL17A, LSM6, MAN1A1, IFITM3, BCL2L11, RIPK2, CBLB, EFHD2, PLCB1, ADM, PPT1, CAVIN2, ZEB2, ERP29, SH3GLB1, TMPO, CD226, CD6, ATP2B1, HAVCR2, MTSS1, ATP2A3, IGF2R, CLIC3, TMBIM1, APBB1IP, ANXA2, ETS1, CDKN2A, HIPK1, C1QA, GSTM1, CDC42SE2, ARL4C, IQGAP2, LEPROTL1, ENPP4, ANKRD28, TMEM123, SKIL, GZMB, MAP3K1, PRKCH, OSBPL10, EIF3L, CSRNP1, GZMM, SSR4, SYTL3, TUBA1B, HSPA1A, UCP2, TUBB6, ADTRP, UTF1, TMEM131L, UBC, PER1, ANKRD13D, PPA1, FOSL2, FOXN3, GSN, USP9Y, HSPB1, RHOH, NOP53, APOBEC3G, WASF2, GSTM2, IFITM1, UFC1, ARPC5L, KIR2DL1, FCMR, TXNIP, CNIH1, SLC25A5, BCL2, EREG, CCL5, TUBB2A, PFDN2, OST4, NFIL3, GPR174, CCNH, PKN1, HLA-C, SNX9, TAF4B, GPR25, IL32, CYRIB, KMT2A, AHNAK, HSP90B1, SNX20, CIRBP, CNBP, KIF21A, THEMIS, TLE5, CCL4, ARHGAP15, MXRA7, KCNN4, PSMB9, LCP1, NAIP, SEC11C, IFIT2, KLRD1, ARRDC3, MRC1, TGFBR2, CD300C, KIF13B, ADAM12, RGS1, SERINC1, GNAO1, PHLDA1, IER5, CBX4, RBMX, EVI2A, CCM2, CLDND1, TNFAIP2, ATP2B4, TOX, PIK3IP1, TMX4, FPR1, AFAP1L2, GSTK1, PARP15, TBC1D2, RBM47, SEPTIN9, NUGGC, CALR, ATP1B3, ST3GAL1, CHKB, PPDPF, YWHAH, CX3CR1, TRMT6, DDIT4, SEM1, RASA2, PDLIM2, CORO1B, BCLAF1, VEGFA, MGST3, FAU, OAZ1, S1PR5, TTN, HES4, THAP11, RFX2, HNRNPD, NCOA4, PMAIP1, HLA-DPA1, CIB1, NSD3, TBC1D10C, PDK4, ACSL1, FKBP2, IL1B, CAMTA1, BIRC3, SLC19A2, ARSD, CD84, UBA1, ARL4A, ITM2A, TNFRSF1B, MAFB, PCDH9, AUTS2, CD52, CD14, VSIR, PARP14, TPST2, GRK2, ANXA5, TOB1, RNF130, FOS, MARCKS, STAT4, DNAJB1, MSN, IGSF6, MTLN, STAC, IER5L, TREM1, ID2, PGK1, SYNGR2, CD5, GABARAP, FAM174B, WASHC2C, SLC2A3, MYL12A, HLA-DQB1, EIF3K, KLRC2, GYG1, LTA4H, CD40LG, HERPUD1, LGALS2, GPR183, MKKS, IL18R1, IFNGR1, SESN1, POU2AF1, MCTP2, SLFN5, ACOT7, LRRFIP1, MCUB, FABP5, INPP4B, ZNF600, NUDT4, RSBN1, NSMCE3, PDZD8, PLEKHG3, HSPA1B, ARHGDIB, ZNF331, INSR, RGS2, GRHPR, F13A1, RASSF4, NME2, DUSP6, RORC, ARPC5, RBL2, HNRNPA3, ARMH1, BRD2, CRTAM, PTGDR, C12orf75, TPM4, PLAU, RNASE1, S100A12, MAP2K1, CEMIP2, HNRNPF, BTG2, IKZF2, PLP2, TREM2, SLC25A6, EIF5, GZMA, ENTPD1, DDAH2, SESN3, PDE4B, FAM3C, MAP3K8, TFRC, APBA2, ITGA6, TPM2, RASGEF1B, NFKBIA, DUSP4, RACK1, GPI, HSBP1, KIT, RNASEK, MNDA, COX5A, CD53, LAMP1, NKG7, NME1, KRAS, SDC4, TIMM8B, ETV7, LY86, ANKRD12, SLC39A10, TIGIT, ATP1B1, WASHC2A, NAP1L1, AOAH, MIDN, CD27, HNRNPH1, HMOX1, JCHAIN, STK17A, TRA2A, EXOSC6, MSI2, NDUFB2, ZBTB38, NEK6, CMTM3, CITED2, EBP, DNAJC15, LMO4, PHC2, GK, LTB, FILIP1L, NRIP1, JDP2, SAMHD1, LAG3, PRDX6, HSPA5, SERPINB6, RNASE6, AFTPH, STAG3, IRF2BP2, EPC1, DUSP5, SRSF9, CSGALNACT2, WDFY4, NOP10, SASH3

Column: 41590_2026_2596_MOESM8_ESM.xlsx-Supplementary_Table_5b-Unnamed_3
Genes (1575): AQP1, SH2D1A, IL5RA, TPM2, MTMR11, ATP5MK, NAAA, SSR2, SLC31A2, NUDT4, IL18RAP, C9orf78, KIR3DL1, CYTH4, CASS4, STARD7, NCOR2, VAMP8, LONRF1, CDC14A, JUN, ATF3, C1QBP, CDC37, RNASET2, ERAP2, WDR1, CRBN, CYP1B1, NACA, CKS2, ATF4, CHD2, GPR183, CSTA, BPTF, NUDT16, BRK1, IRF2BP2, ASPH, PRKCH, PMAIP1, PLEK, ISG20, MITF, PKP2, ATP2B4, EPB41, TLE1, G3BP2, PFKFB3, CCR4, EPC1, SLC39A10, ADRB2, KLRB1, TUFM, GPR65, NAMPT, ACTG1, COX7B, RASA2, IL17A, LEF1, RGS14, DNPH1, MAF, UBL5, MYDGF, PREX1, CD300C, TES, ATM, IGF2R, CEBPA, RGCC, RNASE6, MTSS1, DDX3Y, NCR3, KRAS, H4C3, PLEC, CLEC4E, S100A13, RBM3, LYSMD2, UTF1, SERPINB6, TUBA1B, CAVIN2, CALCOCO2, RABGAP1L, GZMB, CD9, CDK17, IL18R1, SMAP2, TMTC1, GPBP1, RLF, PCID2, ETV1, MBP, PARP8, ATP5MC2, SLA, OAZ1, SDF2L1, RNF19A, GNG10, NUDT7, HAVCR2, AQP9, B3GNT5, S1PR1, LTB, GFI1, H2AC6, FDX1, FAM3C, CLIC3, SMAD7, FKBP2, CH25H, FCGR3A, BID, SMCO4, ARHGEF1, PARP14, PMP22, NR1D1, BIN1, VAMP5, DNMT1, APOBEC3H, CDKN2A, KLRG1, TMED10, HNRNPA1, DDX17, ID2, CLEC10A, CAPNS1, CDK14, CDC42, RGS1, VEGFA, S100A12, TMEM123, APH1A, CXorf38, SH2D3C, CMTM3, PLP2, TXLNG, SYAP1, CD3E, TIMP1, ARPC1B, GSTM2, NUTF2, ARSD, TESPA1, SH3BP5, ATP2B1, ATP2A3, LGALS9, MT2A, CBLB, F13A1, BTF3, SMC1A, TTC39C, FCMR, GPAT3, ECE1, ZBTB7A, CKLF, CD99, VASP, GLS, SLC2A3, CD52, IRF8, CRYBG1, ZFY, STK17A, MARCHF6, MBNL1, GZMA, PDLIM5, LTA, C3AR1, LAPTM5, ANXA2, KLRF1, CTSD, SLC4A7, AP1S2, PTPN12, ZFX, PUDP, UTRN, RNF125, NCR1, NFE2, HLA-DQA2, MRPS6, AQP3, ZC3HAV1, FAM241A, MSI2, ANKRD12, SELPLG, BCL2, TNFAIP2, HNRNPD, HNRNPA0, NQO2, CA5B, BLNK, CD36, MALT1, MARCKS, NOTCH4, HSPA1B, A2M, APOE, DIAPH1, NOP53, LDLR, FABP5, TOX, MDH2, CMC1, SEC61B, MZT2B, IFNGR2, SRSF7, HNRNPA3, FKBP5, SPTBN1, KLF9, CDC42SE2, FCER1G, SKIL, PSMB9, COMMD6, ADAM8, OSBPL10, FBXW5, BCL11B, P4HB, CA10, SRGAP2, ADORA2B, NME1, PTGDR, ETS2, LAMTOR4, ZSWIM6, FKBP11, CDV3, PSME2, ENTPD1, LY9, WASHC4, STK4, BST2, ANXA11, TRMT112, HSP90B1, IFITM2, SORL1, RAP2A, CRTAM, HBP1, MYO1F, GPR171, HIPK1, MKKS, DUSP2, ODC1, CHKA, CD7, PBX4, FMNL1, ZNF706, CD160, GZMH, MMP19, PTPRE, SOCS1, ZFP36L1, TAMALIN, HSPD1, ZFP36L2, AKAP9, PER1, SH3GLB1, NR4A1, CYBA, TPST2, SESN1, BMP2K, RASGRP1, NHERF1, SLC31A1, THEMIS, NFKBIA, SLC7A5, AUTS2, THAP11, NEDD8, LIPA, TMEM258, SLC3A2, HPGD, SRGAP2B, TRMT6, TRAF3IP3, MYC, ABCA1, FTH1, HSPE1, ITGA1, OXNAD1, APOC2, CYTIP, PPP1R18, CLDND1, NIN, LITAF, ATP5F1E, CCND3, LGMN, SRGN, CCL3L1, ZRANB2, C1orf162, TECR, PDLIM1, PNRC1, VCAN, NEK6, CXCR4, SDS, COX5A, PTGS2, SEC14L1, CDK13, PRDX5, CEBPD, TNS3, GGNBP2, SAP30, CD320, CORO1A, CDKN1B, OFD1, CSRNP1, ANTXR2, NEIL1, RAB11FIP1, CYP51A1, GRK2, NAIP, KLRD1, ADM, ITGAD, CSF1, PGK1, IL6R, EVI2A, NFKBIZ, ICAM1, GSPT1, CSF3R, PPP1CA, SLC38A2, EZR, MSN, RAB9A, C1QC, KLRK1, LAT2, DPP4, FXYD2, WDR18, PPA1, SYTL2, IL7R, CD96, TCEA3, SNX29, PHC2, ATP5F1B, MYCL, CRIP1, CLEC7A, AIF1, CNOT6L, BIN2, HIF1A, HSD17B12, DSTN, IQGAP1, PLEKHG3, SSH2, LIME1, CREG1, EIF4B, CEBPB, SLA2, STING1, RSBN1, XBP1, IDH2, RALGDS, CNIH1, CD2, CARD16, GPR137B, CYLD, PDE4D, STIM2, GDI2, STAT4, CLPP, OST4, IFI16, HLA-DPA1, TNFSF10, HLA-F, ETV7, CRIM1, HIC2, IFI27L2, ZNF831, EVL, ACP5, MYADM, MNDA, ATF7IP2, ARHGAP15, MXRA7, ITGA6, ALDH2, SUB1, MIDN, RUNX1, FYB1, ATP1B3, SH3BGRL3, WIPF1, HLA-DQB1, SLC4A10, CIRBP, SERINC1, SOD2, S100A6, PBXIP1, MED10, CTSA, GMFG, TMSB10, MAZ, DNASE1L3, PRPF8, FILIP1L, SPOCK2, DUSP1, NCOA3, IFI30, NDRG2, TNIP1, PTGDS, GNG4, TYMP, NAPA, ADGRE5, TREM2, ERP29, PHLDA1, NR3C1, UBC, DDIT4, ATP5MC1, CD300A, PLAAT3, TCL1A, CCL5, SGK1, S100A4, FCRL5, TPM3, TSC22D3, ICAM2, VSIR, CD109, NICOL1, CD53, RNF126, WDFY4, PLAC8, PIM2, CD151, AP3M2, EIF2S3, LTA4H, SPON2, CCDC141, TRA2A, HIP1R, DAD1, CLSTN3, TGFB1, RHOB, ATP6V0E2, LDHA, LSM6, BLK, ARL6IP5, PTMS, BCL2A1, KBTBD2, MYO1G, LYN, CD24, YWHAH, UFC1, PGD, EIF3M, ZFYVE28, PRXL2C, TNFSF8, YPEL5, COPS9, PDE4B, DNAJB1, KIR2DL4, IFNG, TUBB2A, CCL4, HSPA5, ACTR3, CFLAR, HNRNPLL, SEM1, TNFAIP3, MS4A7, MGST3, SRGAP3, USP9X, MATK, MRC1, PIK3IP1, EIF3E, TNFRSF4, IGFBP7, CD74, MZB1, CEMIP2, CPM, DOK2, SUCNR1, EEF1G, BIRC3, EIF3K, NAP1L1, CFH, PHB2, SOCS3, FCRL6, GRHPR, PLEKHO2, FYN, RDH10, LBR, PTPN1, SIT1, NCOA7, C1QB, C1QA, SIRAL2, EREG, BATF, MDFIC, ARRDC3, GPATCH11, TSPO, RESF1, TMBIM1, C12orf57, TXN, SERPINB1, ACSL1, LAP3, ALOX5, BLMH, MX1, ZP3, S100A8, CD247, GLUL, CLECL1, CTSW, SH3BGRL, HERPUD1, EXOSC6, LCP1, RTN3, MEF2A, EHMT1, IQGAP2, CTSC, PID1, MYL6, IL21R, STAG3, CORO1C, CXXC5, PNP, REEP5, SERPINF1, KDM6B, SNX20, TMEM176A, AHR, CD38, KIT, ZNRF1, ANKRD28, KDM5D, LYAR, EEF2, CLEC2B, CCL2, NDUFB2, HGSNAT, EIF3B, CD101, CXCL8, CAPZA1, CALM1, DSE, RBM47, MCUB, GCA, CD63, METTL9, SGMS2, ITGB2, TNFRSF13B, CD40LG, CAST, SOD1, ERGIC1, ROCK1, SLC1A3, EFHD2, SYTL3, HLF, ACADVL, CNN2, RILPL2, COXFA4L3, STOM, PAG1, FLT3LG, PRDM1, CD69, PABPC4, TCF7, UBE2L6, MAN1A1, NBPF26, EIF3L, PDCD1, RIPOR2, CASP8, SMDT1, WASF2, NDUFS5, GOLIM4, JUNB, OLR1, HSBP1, CFL1, MPG, UQCRH, CD81, LYPD2, SIRPG, ITGB7, MYO1E, CD47, HLA-B, AFF4, TP53INP1, ABCA6, TMIGD2, SIRAL1, PRF1, HSH2D, MYBL1, GABARAPL1, GZMM, GIMAP4, ADTRP, ITGB1, TUBA4A, SPINK2, CNBP, CCL22, ELK3, RHOA, COTL1, SYNGR2, SLC19A2, MCL1, MAP3K13, GPR15, CD93, BZW1, PCBP2, GGA1, EIF5, EED, H2AJ, UBALD2, PTPN2, SRSF2, GNAO1, METRNL, GNAI2, GCHFR, CD48, UGP2, CDK2AP2, NME2, EMP1, SMIM3, SET, ADI1, MAP3K1, CD1C, PFN1, CTNNB1, AKR1C3, ITM2B, TNFRSF18, APOBEC3A, NDUFA2, BTG1, LTC4S, C12orf75, CD3G, SLFN5, STK17B, IGFLR1, DBN1, PTTG1, SERPINB9, STAB1, SLC25A25, ARHGEF10L, PDZD8, PPP1R15A, C14orf119, LTK, IKZF1, CX3CR1, PKN1, FOXN2, H1-4, SEC62, TPP1, SAMHD1, RSL1D1, KDM5C, TNFSF9, FOXN3, HEATR5B, H1-10, UBE2R2, UBE2S, CTBS, UQCR11, PLIN2, PPP1R2, PLBD1, FUOM, ST6GAL1, PLD4, MAML2, CDKN2D, RORA, STRAP, TNF, MAP3K8, SSBP4, HLA-DPB1, SLC25A24, KRT81, GBP5, MYOM2, PDLIM2, AGPAT4, FLOT1, GOSR1, SEMA4D, CANX, NOSIP, MAL, PPIB, RASSF4, GLCCI1, JMJD1C, KIR2DL1, TGFBR1, YPEL3, ACSL3, KMT2A, ARPC5L, MAP2K1, MARCKSL1, ACOT7, VAV3, PRDX1, GK, UPP1, GRAMD1A, PHTF2, FGL2, KLF2, DAPP1, RASA3, NLGN4Y, YWHAQ, AHNAK, RNF130, LSP1, HSPB1, KLF13, ATP6V1B2, ZNF282, CD177, INPP4B, IMPDH1, COLEC12, RFX2, FAM177A1, BRD2, TP53BP2, NDUFS6, TRPV2, NKG7, IKZF3, MDM2, LIMD2, NOTCH2NLB, ABRACL, CD300E, FOS, SNTB2, KCNMA1, ADAM28, IFITM3, TMPO, TNFRSF1A, YBX1, PCDH9, VAT1, PRMT9, CASP1, VIM, ANKRD55, DIP2B, HMOX1, NCK2, ZNF600, IER5L, ANXA1, PLAAT4, SNRPD2, PPDPF, ITGAM, ZMYM2, LILRA5, FCRL3, PRNP, HSP90AB1, PLD3, OASL, EGR2, TBXAS1, IDS, HNRNPF, SLC43A2, H1-3, OSM, RBL2, HNRNPDL, NOTCH2, GBP1, TOMM7, TBC1D2, SPTAN1, VPS37B, HLA-DRA, CDC42EP3, NIPAL3, HBEGF, RASGEF1B, IL1B, CAMK1D, RGS2, HLA-DQA1, ADAM17, PIK3CD, PRKAR1A, USP24, ITK, CD1E, POLR1D, BCL2L11, TXNIP, TMEM176B, NFE2L3, ATP6V1G1, TARS3, IRS2, DAPK2, LGALS3, GYG1, ERN1, TRERF1, UTY, MYL12A, SCAMP2, LEPROTL1, NFKBID, PRKAR2B, WASHC2A, CD84, GADD45G, PTGER2, NOP10, DUSP4, CCNL1, SLC25A19, CRIP2, CCL4L2, MACF1, CHD7, TTN, LMNA, ATP1B1, SAT1, AOAH, IL2RG, ZEB2, KIR3DL2, SDCBP, TENT5C, LRRFIP1, MAEA, PLCB1, ANKRD10, TUBB, ORAI1, ID3, HLA-DRB5, CD8A, CCL3, FPR1, SLC7A7, NRIP1, WSB1, HSPA1A, APRT, DUSP6, VOPP1, HOPX, RGPD2, P2RY10, COX7C, LBH, THBD, TUBA1A, TAGAP, TAF4B, UBE2Q2, TSTD1, NFIL3, CDKN1A, MYLIP, CD58, CLU, EVI2B, KLF6, CD19, SDC4, AFF3, LDHB, CISH, PELI1, COX6C, DOCK10, KLF4, ADAP2, CCNI, AKIRIN2, CTSH, RAB13, IFI6, NAP1L4, TMEM131L, CORO1B, LDLRAD4, HECA, ITGA4, HMGB2, EEF1D, RUNX3, LMO4, SNX22, ZNF331, ITGAE, SNRPE, LGALS2, CREM, MPC2, CTSL, INSIG1, LAIR1, IFIT1, DDX3X, SASH3, C1orf54, SYK, IL2, RHOF, ALOX5AP, EEF1B2, APBB1IP, LCP2, IFITM1, RASA1, XCL1, PHACTR1, RAP2B, TMEM14C, NINJ1, GPCPD1, RIPK2, HELZ, JAML, NABP1, CD55, CPD, HLA-DRB1, XCL2, GSTM1, ANXA5, DUSP5, TCF7L2, RAMP1, NR4A2, BCAP31, ST3GAL1, KIF13B, KIF21A, RELB, GNLY, TIMM8B, MANF, ESYT2, ARPC5, PDIA6, SNX10, TFRC, CAMTA1, CAPG, UQCRB, AFTPH, TMEM167A, ELL2, UVRAG, H1-2, DNAJC15, UBA52, APBA2, CXCR3, RNF144B, DDAH2, RETREG1, EGR1, CMTM7, FCGR2A, ZRSR2, KLRC1, CXCL16, ETS1, SLC1A5, MZT2A, HNRNPL, CELF2, NFKB1, PPP1R16B, NUGGC, SLC25A6, EIF2AK4, OPN3, CXCL3, HLA-DQB2, UHRF2, ABLIM1, FAM13A, MXI1, OGA, FCGRT, CCDC85B, STK38, ADAM15, PLCG2, MYO7A, BSG, DTHD1, HLA-DMB, IL2RB, TXNDC11, CYFIP1, DPYSL2, FPR2, PTPRO, DGKK, IRAK3, CCNH, CLIC1, GSAP, ELF1, HACD4, TC2N, TIGIT, NLRP3, JDP2, OTULINL, FAM174B, SEPTIN11, CHSY1, SH2D2A, IFNGR1, SNX9, POLR2L, PLAUR, JAK1, RNF149, CCR1, DYNLL1, SARAF, UQCR10, SPRY2, PTGER3, THBS1, HTRA1, ARID5B, ANPEP, TLE3, HM13, VSTM2L, IL4I1, SERPINA1, SCART1, SAMD3, HPS1, RNF213, CLEC4A, SLC25A5, HOOK2, IFIT2, TIPARP, SULT1A1, CTLA4, USP15, ARHGAP24, XAF1, ZBTB16, BTG2, SRRM2, SH3BP1, RAB20, TUBA1C, NPC2, FKBP15, IRF2, MIF, CD5, CEP78, STK26, CSGALNACT2, JUND, FTL, RNASEK, PILRA, TNFRSF1B, STAC, RALGPS2, ATP5MG, ANXA6, IL32, RAC2, SH2D1B, ADISSP, GPR174, RAPGEF6, POU2AF1, RHOC, BEST1, CDC42SE1, PTP4A2, GATA3, TRAT1, CIITA, RASGRP2, LY6E, TOB1, TAGLN2, GPR25, CD8B, KRT86, RB1, ITM2A, TLE5, SERF2, TRAPPC5, RSRC2, VMP1, IER5, PERP, PTPRCAP, CD163, PTTG1IP, CCR6, EIF5A, CD207, SERP1, RUNX2, INTS6, DIP2A, GAPT, ODF2L, CHKB, SRSF9, DYNLT1, RBMS1, ZBTB38, LAX1, ARPC4, PSMB10, TNFSF13, PECAM1, TSPYL2, ANXA2R, EIF1, PITPNC1, NAGK, KLRC3, CCR7, APOBEC3C, HES4, LIMS1, CD27, CD79A, IGSF6, ZNF683, IL10RA, LRRFIP2, SLC35D2, SERTAD1, ERI1, JUP, TGFBR2, LFNG, KCNN4, UBASH3B, LPIN2, NCF1, DDX24, PSME1, ECH1, CYFIP2, FDFT1, KLRC4, ARL4A, SEC11C, HCK, SOCS2, FLNA, NPM1, USP9Y, APOBEC3G, PTPN6, SAMSN1, BACC1, GPI, GABARAP, ASCL2, SEPTIN6, CXCR6, EML4, PAPSS2, FCGR2B, GSTK1, CAB39, GIMAP7, LTBP4, ASGR1, RNF145, JCHAIN, BTN3A2, SPTSSB, EIF4E3, SLC35E3, RALA, STAT1, PHF20, ATP5IF1, ALG13, SLF1, CCPG1, TBC1D10C, ANKRD13D, CLNK, BCL3, KDM6A, WASHC2C, RAP1B, VSIG4, PARP15, KLRC2, PIM1, GSN, IVNS1ABP, FAM162A, DOCK5, IPCEF1, MKNK2, LAIR2, EIF1AY, SAMD9L, CST7, PSMB1, ADAM12, SIVA1, RAC1, ADGRG1, RCSD1, PIK3R1, TMX4, RBMX, SLC40A1, TGIF1, UACA, GADD45B, ARID1B, ITM2C, B4GALT1, MYOF, GAS6, SYNRG, NIBAN1, TBX21, RBPJ, IL9R, KLF3, FOSL2, PRKCB, SPTLC2, IL6ST, LAMP1, MGAT4A, MS4A4A, ASXL2, REX1BD, CIB1, PTPN22, AKAP13, SSR4, SMCHD1, RACK1, ABL2, GALC, ARL4C, MYH9, AFAP1L2, KRT10, LASP1, PCED1B, HNRNPH1, RNF115, PRKX, MCTP2, LPAR6, AZIN1, ATF7IP, EEF1A1, PLAU, FKBP1A, ACTN4, DENND4C, TMF1, FXYD5, ABHD17A, ARMH1, UCP2, ATP1A1, BCLAF1, CADM1, CALR, PFDN5, KIR2DL3, LRP10, H3-3B, ARHGEF3, FRMD4B, CD59, NAPRT, FBXL5, GRK6, IKZF2, PPP1R2C, TPM4, PRKACB, CALHM6, EOMES, S100A10, EMP3, LY86, S100A11, ZFAND5, MED14, TMA7, LYZ, CLEC2D, S100A9, NSD3, TUBB4B, LILRB2, SELL, CD1A, ZYX, ARHGDIB, PEBP1, DOK3, NCOA4, TYROBP, FASLG, IL1R2, H2AX, PTGER4, HCST, OGFRL1, HLA-C, FAU, MPHOSPH6, PXN, UGCG, SOX4, PDK4, SLCO2B1, PTPN11, IL12RB2, HINT1, CD14, PHACTR2, CBX4, CYRIB, JPT1, PPT1, BEX3, SEPTIN9, MAFB, EMB, SIRPB1, LAG3, HOXB2, FOXP1, RHOH, RNASE1, CALM3, MICOS10, ATP5MJ, MGAT5, TXK, GZMK, CD226, RORC, COX4I1, S1PR5, FOXO3, IER2, SEC61G, S100B, CCDC50, LGALS1, TEX2, TUBB6, ENPP4, SLC38A1, BHLHE40, EBP, TREM1, PFDN2, SH3YL1, PPIA, ENHO, UBE2F, CD83, PKM, GYPC, PDLIM7, IL23R, SCML4, GSTP1, OTUD1, ZFP36, PRELID1, PARD6G, IER3, SESN3, INSR, TLR2, MCOLN2, CITED2, LYST, CCM2, UBA1, PRR5, DUS1L, PTPN7, ASAP1, COX7A2, PLSCR1, PDE3B, NSMCE3, MTLN, ARHGAP25, CDA, ARL14EP, EIF1AX, P2RY8, RAB27A, SULF2, THEMIS2, IRF1, CLK1, ESAM, FN1, NELL2, FAM117A, PRRC2B, PRDX6, ETV6, AREG, ICAM3, FOSB, GNAS, CD6, SLAMF7, MAD2L2, HMGN1, GLIPR1

Column: 41590_2026_2596_MOESM10_ESM.xlsx-Supplementary_Table_7e-Unnamed_2; 41590_2026_2596_MOESM10_ESM.xlsx-Supplementary_Table_7e-Unnamed_3
Genes (101): SLC71A2, FIBP, DHX58, PDGFA, RBFOX3, PHF12, ATP5PF, ZNF85, CWC27, KIAA0825, TMEM223, ELOVL6, NXPE3, CST7, ADPGK, GNLY, TRIT1, NOTCH2NLB, VPS28, NIPAL2, IP6K2, TCAF2, VASP, CSNK1G1, NFATC1, ATP5IF1, MARK2, SLC26A5, NTPCR, RNF145, DNMBP, TSGA10, TES, NDUFB9, SLC37A3, SARDH, XRN1, LACTB2, TAPBPL, PRAG1, SMC2, SAMD9L, MXRA7, A1BG, DHRS7, CD160, NAA40, CLEC12A, DDIT3, CD101, CCDC183, PCSK7, OXR1, STAM2, NOL11, COMMD4, AGGF1, AKT3, PLCL1, DRAM2, CDK10, TECPR2, MRPL23, ALG2, DIS3L, ST6GALNAC4, CALU, PAIP2B, THNSL2, QDPR, TRMT112, XCL2, DNAH1, PRKCSH, MICU2, TOMM34, SESN2, GRHPR, IRAK1BP1, HNRNPA3, TLR1, CARHSP1, GOLGA8O, SUPT20H, ADCY7, PCM1, MRI1, SNAP29, EFCAB13, RAB22A, COMTD1, REEP4, CENPQ, DAPP1, NMRAL1, NSD2, ZSWIM4, MORN3, SLC39A4, ARSA, PRKCB

Column: 41590_2026_2596_MOESM12_ESM.xlsx-Supplementary_Table_9a-Unnamed_6
Genes (423): C1GALT1, CDK10, UBE2Q2, MYO1G, ZNF257, RNF144B, PPP2R3C, IGHMBP2, RNASET2, MRPL10, CDC42, MAPK3, ZC2HC1A, IFNG, CYTL1, GGT7, MVB12B, SLC25A19, STMN3, CARD9, IL18RAP, DCAKD, CDC42SE2, CCDC134, WBP1L, C1orf122, MC1R, MEAF6, LACTB, ARHGAP45, TNKS, FLOT1, B3GNT2, MRPL21, IQGAP1, MANBA, SYNGR1, FCGR2B, SPNS1, HLA-DMB, CDK14, HLA-A, ARL17A, TNFRSF18, TSPAN3, NEMP2, PCM1, EIF2B2, DCXR, AFF3, ZNF641, SPMIP8, FCER1G, TDRKH, NBPF1, CTBP1, C11orf21, KCNQ1, M6PR, LILRA4, DBNDD1, LGALS9, TRIM47, PDLIM4, NOXA1, CISD1, TMEM80, SOX30, POC5, SGF29, GZMH, UVSSA, MPI, ENO1, PPP1R14B, GDI2, INPP5B, CDA, ECHDC2, RBL2, TFRC, FUBP1, ULK3, CTSH, IL12RB2, IQCB1, PM20D1, LSP1, CD247, LTA4H, WDR18, H2BC3, POLR2J2, BLTP3A, ITGA4, ARL6IP4, PARK7, DMWD, L3MBTL3, HHEX, UBASH3A, IGFLR1, HLA-DQB1, SLC35D4, ICAM4, RIOK3, PRELID1, HLA-B, PPP1R16A, PADI2, CRLF3, UNC5B, TPM1, TSEN54, ITGB7, CARMIL1, DGKD, ISCA2, GRB10, C11orf24, ARL17B, HLA-C, MICB, C5orf63, CTSG, FCRL3, TMEM163, BDH2, TPRA1, LRRC14, ZFP36L2, JAZF1, RMC1, GBA1, ERAP1, SLC16A6, SCRN2, FIGNL1, SENP7, RBM12, PPT1, PYGB, HLA-DRB5, SIDT2, EFCAB13, TSGA10, MEI1, ST8SIA4, ANXA11, ULK4, PTGIR, AKR1C1, PEX5, HLA-G, H4C9, IRF5, PSMB9, CIITA, ADD1, GNG8, CYLD, CAMK4, LRRC56, ASTN2, TLR1, GTF2IRD2, HLA-E, TNNI2, VARS2, IFITM3, DEAF1, L1TD1, NXPE3, MMEL1, ZFP57, IL12RB1, KDELR2, FANCA, BTN3A2, ZNF266, SP140L, TAP2, ANGEL2, BLK, GPR18, ACSS2, AIF1, EDN3, NDUFA2, GCHFR, GSDMB, PLEC, PPP5C, RNF145, XBP1, GMPPB, KCNC3, EAF2, PPP6R2, GADD45G, NOD2, STX4, HLA-F, NSF, SPAG1, PNKD, HSD17B12, MOSPD3, CCT8, FIBP, PZP, TRIM66, DEF6, CCDC7, PILRB, TLR6, PRSS16, MFHAS1, PEAK1, CYBRD1, ZFYVE19, TCF25, WDR6, BTN2A1, IDUA, CHMP3, ANP32E, CEP128, ARHGAP12, TRIM63, WRNIP1, SPRYD4, QKI, IFITM2, MST1, COPZ2, TSHR, MAPKAPK3, ITGA2, BRD7, TNFRSF25, RBM6, CNN2, TRIM26, CTSC, MICAL3, A2M, CALHM6, THEM4, HLA-DOA, AFAP1, BORCS7, CPNE1, NUCB2, POLI, LCLAT1, HOXB2, DCLK2, RAB24, HLA-DPB1, TAPBP, EXOSC6, PPP1R3B, USP40, ERI1, BTN2A2, IER3, SETD9, MIX23, PLCL1, NRBF2, FOXM1, H2AC14, ACTR2, TMEM50B, ITCH, CCHCR1, FCAR, GTF2IRD2B, DCBLD1, ELP5, PHF19, ORMDL3, ACSL5, FHL3, HLA-DOB, CCDC163, BLOC1S1, LAMTOR4, CDCA7, HLA-DQA1, ARFIP1, CD37, HMGN1, ADCY7, KANSL1, DDAH2, GM2A, TMTC4, HLA-DQB2, CDK2AP1, ERBB3, ERMP1, PRKCB, ZNF34, DARS1, ERC1, IMMT, ADM5, SHMT1, SLC22A5, HOXB4, LST1, B4GALT4, FGFR1, FADS2, CYTH3, P4HA2, APOLD1, SPATA33, KIAA0513, SLC17A3, ARL6IP1, SLC44A4, LRRC37A2, COL1A1, ERAP2, RMDN3, TAGLN, PSTPIP1, PLA2G4C, DDX42, LILRB1, LITAF, DIMT1, CTSW, BAK1, FDFT1, NBEAL2, EGLN2, HSD17B8, DGKQ, ZFP90, TP53I11, HMGN4, LPL, SLFN5, FADS1, FAM167A, GSDMA, HP1BP3, UBE2Z, FAM117B, KIAA0040, DENND6B, QTGAL, ADAM15, ABO, HLA-DQA2, TUFM, HLA-DPA1, RGS1, HAUS4, KCNK17, SEC61A2, NCF4, CCSER2, IRGM, ITPR3, CD244, PRDX5, COX7A2L, MLF1, ATP23, MAN2C1, IFNAR1, H2BC6, NPC2, PPIL3, HLA-DMA, CPNE7, RTKN2, CCL20, RERE, ANAPC13, ZSCAN9, FIG4, DEMA1, MXD3, TBKBP1, CFLAR, AHI1, SNRPC, ACP2, DNLZ, IL18R1, GSN, LY75, PRORP, NPC1, SLC67A1, NDUFA12, HLA-DRB1, SENP3, PRXL2A, GATAD2A, CENPW, KLRG1, MIF4GD, SKAP2, DSE, ZC3HAV1L, TRMT112, FCRL1, CCDC32, TENT4B, SYNM, INTS5, PKIA, LIMA1, SLC7A6, KIR3DL1, TSPAN32
